Paper: PMC5665679
Source: Rummagene, which extracts columns of genes from supplementary tables. Genes are given as human symbols even where the study used another organism, and not in the table's order.

Column: v1.xml-Table_I-Candidategenes
Genes (6): FHIT DISP3 TP73 CCND2 PRKN TP53
